Paper: PMC4071233
Source: Rummagene, which extracts columns of genes from supplementary tables. Genes are given as human symbols even where the study used another organism, and not in the table's order.

Column: gm560-S8.xlsx-Sheet1-Gene
Caption: Additional file **8**  Additional file 8: Table S5List of genes associated with cardiovascular disease  Click here for file
Genes (191): ALDH9A1, ANKRD36B, ANKRD44, AP2S1, AP3D1, ARHGAP17, ARHGAP30, ARHGEF2, ASGR1, ATP1A1, ATP2B4, ATP8B2, BANP, BIN2, BMS1, BRSK1, BTG1, CBR3, CCL23, CD247, CD36, CD59, CD63, CD79A, CD79B, CDK12, CDK13, CDK5R1, CHPT1, CIB1, CLIC4, COQ6, CRY2, CXXC1, CYP1B1, CYP4A11, DDX24, DDX42, DDX55, DENND11, DENND2D, DENND4A, DHFR2, DICER1, EIF4H, EIPR1, EPHB4, ESYT1, ETS1, EVL, FAHD1, FBXO38, FBXW11, FCMR, FCRLA, FLVCR2, FYB1, GANAB, GFUS, GIMAP4, GINS4, GLYCTK, GNG7, GOLGA8A, GRAP, GREB1, HDAC1, HEATR3, HNRNPR, HS1BP3, IDS, IDUA, IL7R, IMMP2L, JADE2, KIF13B, KMO, KRTCAP2, KYNU, LACTB, LDLRAP1, LGALS3, LILRA3, LPAR5, LRRC40, LTA, LYPLA2, MAN1C1, MAP2K2, MAP2K7, METRNL, MGAT4B, MLH3, MNAT1, MPRIP, MRPS18B, MS4A4A, MTHFD2L, MXI1, MYC, NDRG1, NKX3-1, NLRC4, NRBP1, NUB1, NUMA1, OSBPL10, OSBPL3, PAFAH1B1, PBRM1, PBX1, PCTP, PDK4, PGAP3, PIK3C2B, PIK3IP1, POC1B, PPP1R11, PRCC, PRDM4, PRKCH, PRPF8, PRR11, PSG9, PTDSS1, PUM1, QSOX1, RAB1B, RAB32, RALGPS1, RASGRP2, RASSF4, RBM14, RCAN3, RNASE4, RNH1, RPL18A, RPLP2, RTN3, S100A12, SARAF, SEH1L, SESN1, SF3B3, SIGLEC7, SIN3A, SLC71A1, SMPDL3A, SNX6, SPOCK2, SPTAN1, SRSF5, ST6GAL1, STIP1, STK4, STRC, STX5, SULF2, SVBP, TAF15, TAF1D, TATDN2, TLR1, TM7SF2, TMEM42, TOB1, TOM1L2, TPCN1, TPST2, TRAPPC5, TRAPPC6B, TRIM13, TSPO, TXNL4A, UBAC1, UBE2F, UBTD1, UQCRC2, VCAN, WASHC4, WDR6, WHAMM, WSB1, XK, YWHAE, ZHX2, ZNF318, ZNF395, ZNF544, ZNF671, ZUP1

Column: gm560-S6.xlsx-Sheet1-Axis_1_322_Probes_294_Genes
Caption: into a linear model absorbs the association of the axes with AMI (Additional file **6**)  Additional file 6: Table S4Association of white blood cells with axes  Click here for file
Genes (244): ABHD14A, ABLIM1, ADARB1, AIP, AKR1B1, APEX1, APRT, ARHGEF3, ARID5B, ATIC, ATM, ATP6V0E2, ATP8B2, BAG3, BCL11B, BCL2, BIN1, BMS1, BUB3, BUD23, BZW2, CCND2, CCR7, CCT7, CD2, CD247, CD27, CD3D, CD3E, CD5, CD6, CD7, CD81, CD96, CDC25B, CPSF4, CRIP2, CUTA, CYFIP2, D2HGDH, DARS1, DDX18, DDX24, DDX47, DDX56, DENND11, DENND2D, DGKA, DIMT1, DNAJC9, DNMT1, DOCK10, DPP7, DYRK2, ECHDC2, ECI2, EEF1G, EEIG1, EIF3F, EIF3G, EIF3L, EIF4B, EML4, ESYT1, ESYT2, ETS1, EVL, FASN, FBL, FBXO31, FCMR, FLT3LG, FXYD5, FYN, GEMIN4, GIMAP5, GIMAP6, GIPC1, GLOD4, GORASP2, GOT1, GPR183, GRAP, GTPBP6, HDAC1, HNRNPM, HSPA9, HSPD1, ICAM2, IL11RA, IL32, IL7R, IMMT, IMP3, IMPDH2, ITGB7, ITK, ITPR3, KLF12, LAGE3, LAT, LBH, LCK, LDHB, LDLRAP1, LEF1, LEPROTL1, LIME1, LPIN1, LPXN, LRATD2, LRIG1, LSM2, LTB, LY9, MAGED1, MAL, MAP3K4, MAP4K1, MCUB, MFNG, MIF, MOAP1, MORC2, MRPS12, MRPS26, MRPS6, MTFP1, MYC, NELL2, NFATC2IP, NFX1, NHP2, NIPAL3, NIPSNAP1, NOL11, NOP53, NOSIP, NSUN2, NUCLEOLIN, NUP205, NXT1, OCIAD2, PABPC4, PAFAH1B3, PARP1, PCED1B, PCID2, PCSK7, PEBP1, PIK3IP1, PIK3R1, PLCG1, PLEKHA1, PLEKHB1, PLSCR3, PPM1G, PPRC1, PRKCH, PRKCQ, PRMT1, PTPRCAP, PUS1, PVRIG, QRICH1, RAB3IP, RASGRP1, RBL2, RNF144A, RNF216, RPL10A, RPL13A, RPL18, RPL18A, RPL22, RPL3, RPL36, RPL4, RPL7A, RPLP0, RPS15, RPS16, RPS19, RPS2, RPS3, RPS4X, RPS5, RPSA, RPUSD2, RRM1, RRS1, SAE1, SBK1, SCAMP3, SDAD1, SF3A3, SGSM2, SH3KBP1, SHMT2, SIGIRR, SIRPG, SKAP1, SLAMF1, SLC25A23, SLC25A42, SLC35F2, SLC7A6, SMARCD1, SNRPN, SNU13, SNURF, SPOCK2, SRPRB, ST6GAL1, STAMBPL1, STAT4, SUMF2, SUSD3, TECR, TLE5, TNFRSF25, TOMM40, TRAF3IP2, TRAF3IP3, TRAPPC6A, TSR2, TTC3, TTC4, TUBB, TYSND1, UBASH3A, UBE2Q2, URM1, USP5, UTP4, VEGFB, WDR54, WDR6, WDR82, ZAP70, ZBTB4, ZFP90, ZNF337, ZNF792

Column: gm560-S6.xlsx-Sheet1-Axis_2_323_Probes_285_Genes
Caption: into a linear model absorbs the association of the axes with AMI (Additional file **6**)  Additional file 6: Table S4Association of white blood cells with axes  Click here for file
Genes (238): ABTB1, ACP1, ACP4, ACTRT1, ADIPOR1, ADRA2C, AHSP, ALAS2, ALDH5A1, ANKRD9, ANP32B, AP2A1, AP2M1, ARL4A, ASCC2, ATOSB, ATP6V0C, BAG6, BCL2L1, BCR, BLVRB, BMP2K, BNIP3L, BPGM, BSG, CA1, CAMK1G, CARM1, CBX3, CCNDBP1, CCNT2, CCS, CDC34, CDKN2D, CENPV, CHD8, CHPT1, CTTN, DCAF12, DCAF6, DDI2, DENND6B, DMTN, DNA2, DNAJA4, DNAJB2, DPM2, DPYSL5, E2F2, EIF1B, EIF2AK1, EIF3B, ELOF1, EPB41, EPB42, ERBIN, FAM117A, FBXO7, FBXO9, FCGR3A, FECH, FEM1A, FEZ1, FHL2, FIS1, FKBP8, FOXO3, FOXO4, FURIN, FXR2, GABARAPL2, GDE1, GFOD2, GFUS, GJC2, GLRX5, GLUL, GMPR, GNA12, GPX1, GRINA, GSPT1, GUK1, GYPC, HAGH, HBD, HBE1, HBM, HBQ1, HDAC6, HDGF, HEMGN, HMBS, HPS1, IFIT1B, IGF2BP2, IGFBP1, INPP5F, IRF3, ISCU, ITLN1, LBH, LGALS3, LMNA, LYL1, MAF1, MAGEL2, MAP2K3, MAP4K4, MBNL3, MCOLN1, MED22, MED25, MICAL2, MKRN1, MPP1, MSI2, MUC6, MXI1, MYL4, NEIL2, NFE2, NFIX, NINJ2, NME4, NOL10, NPL, OAZ1, ODC1, OPTN, OR2W3, ORMDL3, OSBP2, PBX1, PDZK1IP1, PHOSPHO1, PIK3R2, PIM1, PINK1, PIP4K2A, PMEPA1, PNPLA2, POLL, PPM1A, PPP2R5B, PRDX2, PRR5, PSMF1, PTMS, RAB2B, RAD23A, RANBP10, RAP1GAP, RBM38, RETREG2, RILP, RIOK3, RNF10, RNF11, RNF123, RNF14, RNF213, ROM1, ROPN1B, RPIA, RTF1, SEC14L1, SELENBP1, SEMA6B, SESN3, SHARPIN, SIAH2, SIPA1L3, SLC14A1, SLC1A5, SLC25A23, SLC25A37, SLC25A39, SLC25A45, SLC4A1, SLC7A5, SMOX, SNCA, SP2, SPRYD3, SRRD, SRSF8, SSBP3, ST13, ST3GAL1, ST6GALNAC4, STAU1, STRADB, SYPL1, TBC1D10B, TBC1D22B, TENT5C, TESC, TFDP1, TMEM158, TMEM183A, TMEM86B, TMOD1, TNS1, TPM1, TPRA1, TRAK2, TRIM58, TSPAN5, TYW1, UBALD1, UBALD2, UBAP1, UBB, UBE2D3, UBE2H, UBE2O, UBL7, UBQLN1, UBXN6, USP48, VCF1, VTI1B, WBP2, WDR45, WNK1, WWP2, XK, XPNPEP2, XPO7, YBX3, YIPF6, YOD1, YPEL3, YY1AP1, ZBTB44, ZNF580, ZNF653

Column: gm560-S6.xlsx-Sheet1-Axis_3_86_Probes_76_Genes
Caption: into a linear model absorbs the association of the axes with AMI (Additional file **6**)  Additional file 6: Table S4Association of white blood cells with axes  Click here for file
Genes (67): ADAM28, ADARB1, AFF3, APOBEC3F, ARHGAP17, ARHGAP24, ARID5B, BACH2, BCL11A, BLK, BTLA, CCDC106, CCDC32, CCR6, CD19, CD22, CD72, CD79A, CD79B, CD83, CNTNAP2, CXCR5, CXXC5, CYB561A3, EBF1, FAM43A, FCER2, FCMR, FCRL3, FCRLA, GGA2, GNG7, HLA-DOA, HLA-DOB, ID3, IRF8, KBTBD8, LARGE1, LPAR5, NT5C, NUP88, OSBPL10, P2RX5, PLPP5, PNOC, POU2AF1, RASGRP3, SEMA4B, SHMT2, SPIB, ST6GAL1, STRBP, SWAP70, SYPL1, SYVN1, TCF3, TCF4, TCL1A, TLE1, TLR10, TNFRSF13C, TRAF5, TSPAN13, TSPAN3, VEGFB, VPREB3, ZNF296

Column: gm560-S6.xlsx-Sheet1-Axis_4_468_Probes_437_Genes
Caption: into a linear model absorbs the association of the axes with AMI (Additional file **6**)  Additional file 6: Table S4Association of white blood cells with axes  Click here for file
Genes (414): ABHD3, ABHD5, ABI1, ACAP2, ACSL4, ACTR2, ADD3, ADNP, ADSS2, AGL, AGTPBP1, AHCTF1, AKAP11, ALDH9A1, ALG6, ANGEL2, ANKRD11, ANKRD12, ANXA7, APPBP2, ARFIP1, ARGLU1, ARHGEF3, ARL5A, ARL6IP1, ARL6IP5, ARL8B, ARPC5, ASNSD1, ATM, ATOSA, ATP6AP2, ATP6V1A, AZIN1, BAZ1A, BCLAF1, BIRC2, BNIP2, BTAF1, BTG1, BTN2A1, BUB3, C2CD5, CAB39, CALM2, CASP8, CBR4, CCDC14, CCNG2, CCNT2, CD46, CD47, CDC42SE2, CDKN1B, CDV3, CEBPZ, CELF2, CEP63, CGGBP1, CHIC2, CHMP1B, CHMP2B, CLEC2D, CLINT1, CLK1, CMPK1, CMTM6, CNBP, CNOT8, COPB1, CPD, CRLF3, CSAD, CYB5R4, CYP4F3, CYTH1, CYTIP, DAZAP2, DDX21, DDX3X, DDX46, DDX47, DDX5, DDX59, DEGS1, DEK, DENND10, DENR, DERL1, DHX15, DICER1, DIMT1, DIP2B, DNAJA2, DNAJB6, DOCK10, DOCK11, DR1, DYRK1A, E2F3, EBAG9, EFR3A, EIF4A2, EIF4G2, ELF1, ELF2, ELOVL5, ETS1, EXOC1, FAM120A, FAM8A1, FBXL3, FBXO11, FBXO33, FBXW7, FLI1, FNBP4, FNTA, FOS, FOXJ3, FOXN2, FYB1, G3BP2, GCA, GGNBP2, GHITM, GNA13, GNG2, GOLGA7, GOLGA8B, GPBP1, GTPBP4, HACD2, HADH, HBP1, HDAC2, HEATR5B, HERC4, HMGN1, HNRNPA0, HNRNPA2B1, HNRNPD, HNRNPH3, HNRNPK, HSD17B11, HSP90AA1, HSPA4, HSPA9, HSPD1, HYCC2, IFI16, IFIT2, ING1, INTS8, ITGB1, ITK, ITM2B, IVNS1ABP, JAK1, JMJD1C, KBTBD2, KHDC4, KHDRBS1, KIDINS220, KIFAP3, KLF12, KPNB1, LAMP2, LANCL1, LBR, LEMD3, LEPROTL1, LMBRD1, LPIN1, LRRC37B, LRRK2, LUC7L3, MACROH2A1, MAP2K1, MAP3K8, MAT2B, MATR3, MBNL1, MCL1, MFSD1, MICU2, MOAP1, MORC3, MORF4L1, MRFAP1L1, MTMR6, MTO1, MXD1, NABP1, NAMPT, NCK1, NEDD9, NFE2L2, NFX1, NIN, NIP7, NKTR, NOP58, NPL, NPTN, NSUN2, NUMB, OCIAD1, OGA, OGT, OXR1, PABIR2, PAG1, PAIP2, PAN3, PAPOLA, PCM1, PCMTD1, PCMTD2, PCNP, PDPK1, PELI1, PELI2, PHF20L1, PHF3, PHIP, PICALM, PIP4P2, PJA2, PKD2, PLEKHA1, PNN, PNRC2, POLR2B, PPM1B, PPM1D, PPP1CB, PPP1CC, PPP1R12A, PPP1R2, PPP2CA, PPP4R1, PRDM1, PRKAA1, PRKAR1A, PRKCH, PRNP, PSIP1, PSMD12, PSMD6, PTBP3, PTEN, PTGER4, PTGS2, PTPN12, PTPRE, PURB, RAB10, RAB11A, RAB11FIP2, RAB22A, RAB5A, RAB8B, RASA1, RASGRP1, RB1CC1, RBL2, RBM17, RBM25, REEP5, RGS18, RGS2, RNASEL, RNF103, RNF13, RNF145, RNF149, RNF34, RO60, RP2, RPGR, RPL15, RPS6KA5, RPS6KB1, RSBN1L, RSRC2, RTN4, SAMD9, SARAF, SCAMP1, SDCBP, SENP6, SENP7, SERINC1, SET, SF3B1, SHOC2, SIAH1, SKIC3, SLC15A4, SLC35E3, SLC38A2, SLC4A7, SLMAP, SLTM, SMAD4, SMARCA2, SMARCA5, SMC3, SMC4, SMG1, SMNDC1, SNAP23, SNRK, SNX10, SNX14, SOCS4, SON, SP3, SPAG9, SPAST, SPG11, SPTLC1, SRP54, SRSF1, SRSF2, SRSF6, SSR1, ST8SIA4, STAG2, STAMBPL1, STAT4, STK26, STRAP, STRN3, STX6, STXBP3, SYNJ1, TACC1, TAF7, TBK1, TDG, TENT2, TGFBR2, THAP12, THUMPD1, TIA1, TIAL1, TLE4, TM2D1, TM2D3, TM6SF1, TM9SF2, TMED10, TMED5, TMEM123, TMEM181, TMEM209, TMEM43, TMEM59, TMEM71, TOMM20, TOR1AIP1, TP53INP1, TRAF5, TRAM1, TRAPPC8, TRIM22, TRIM33, TSC22D2, TSNAX, TTC13, TUT4, UBE2A, UBE2D3, UBE2N, UBE4A, UBL3, UBLCP1, UBQLN1, UBXN4, UNC50, UPF2, USO1, USP38, UTP6, VAMP7, VCPIP1, VMP1, VPS35, VPS36, VPS4B, WDR37, WIPF1, WSB1, WTAP, WWP1, XPO1, XRN1, YPEL5, YTHDC1, YWHAQ, ZBED5, ZBTB33, ZFAND5, ZFP36L2, ZMPSTE24, ZNF146, ZNF217, ZNF700, ZNF800, ZNF83, ZRANB2, ZSCAN16

Column: gm560-S6.xlsx-Sheet1-Axis_5_456_Probes_401_Genes
Caption: into a linear model absorbs the association of the axes with AMI (Additional file **6**)  Additional file 6: Table S4Association of white blood cells with axes  Click here for file
Genes (369): ABCC5, ABCG1, ABHD5, ABTB1, ACOX1, ACSL1, ACTN1, ADAM19, ADAM8, ADAR, ADGRE3, ADGRG3, ADM, AHCTF1, ALOX5, ALOX5AP, ALPK1, ALPL, ANPEP, ANTXR2, APBB1IP, AQP9, ARAP3, ARHGAP25, ARHGAP9, ARHGDIB, ARID3A, ASAP1, ATF6, ATG16L2, ATP6V0B, ATP6V1A, ATP6V1B2, BANP, BASP1, BCL3, BCL6, BEST1, C1RL, C5AR1, CA4, CALCOCO1, CAMK1D, CAP1, CBL, CBX7, CD300A, CD3E, CEACAM3, CEBPB, CEBPD, CELF2, CEP162, CFLAR, CHIC2, CHST15, CMTM2, CMTM6, CPD, CPQ, CREB5, CREBBP, CRISPLD2, CSF3R, CSNK1D, CSRNP1, CTBS, CXCR2, CXCR4, CYP4F3, CYTH4, DAZAP2, DEF8, DENND3, DENND5A, DIP2B, DPEP2, DPEP3, DUSP1, DYSF, EGLN1, EVI2B, EXTL3, FAM174A, FAM53C, FBXL5, FCGR2A, FCGR3B, FCGRT, FFAR2, FGD3, FLOT1, FLOT2, FNIP1, FOS, FPR1, FPR2, FRAT1, FRAT2, GAA, GAB2, GABARAPL1, GCA, GK, GNAI2, GNAQ, GPSM3, H3-3A, HAL, HCAR2, HCAR3, HCK, HCLS1, HLA-E, HLX, HSPA1A, HSPA6, HYCC2, ICAM3, IDS, IFITM2, IFNAR1, IFNGR2, IGF2R, IL10RB, IL13RA1, IL17RA, IL1B, IL1RN, IL6R, IMPA2, IMPDH1, IP6K1, ITGAX, ITM2B, ITPK1, ITPRIP, JAK1, JAML, JUNB, KAT6A, KCNJ15, KDM6B, KLF2, KLF6, KLHL21, KPNB1, KRT23, LAMP2, LAPTM5, LAT2, LCP1, LILRA2, LILRB3, LIMK2, LITAF, LPAR2, LRG1, LRP10, LSP1, LYN, MANSC1, MAP1LC3A, MAP2K4, MAP3K5, MAP4K4, MAP7D1, MAPK3, MARCKS, MARK2, MAST3, MBD6, MBOAT7, MBP, MCL1, MGAM, MIDN, MKNK1, MKNK2, MLF2, MME, MMP25, MMP9, MNDA, MOB3A, MPZL1, MSRB1, MTARC1, MTMR3, MVP, MX2, MXD1, MYADM, MYH9, MYO1F, NADK, NAMPT, NCF4, NCOA1, NDE1, NDEL1, NFE2, NFIL3, NIBAN1, NINJ1, NLRP12, NOTCH1, NPL, NT5C2, NUAK2, NUMB, NUP153, NUP214, OSBPL2, OSTF1, PACSIN2, PANX2, PBX2, PCNX1, PDLIM7, PECAM1, PELI1, PELI2, PFKFB4, PGD, PHC2, PHF21A, PICALM, PIK3CD, PILRA, PISD, PLIN3, PLPPR2, PPM1F, PPP1R15A, PPP1R18, PPP4R1, PREX1, PRKAR1A, PRKCD, PROK2, PRR13, PTAFR, PTGS2, PTPRE, PTTG1IP, PYGL, QPCT, RAB11FIP1, RAB31, RAB7A, RAC2, RAF1, RALB, RASSF2, RASSF5, RBM23, RBPJ, REPS2, RERE, RFFL, RGL2, RGS2, RHOG, RNASEL, RNASET2, RNF130, RNF149, RNF19B, RNF24, RPS6KA1, RTN3, S100A11, S1PR4, SBNO2, SDCBP, SEC14L1, SELL, SEMA4A, SEMA4B, SEMA4D, SERPINA1, SH3GLB1, SHISA5, SHKBP1, SIGLEC5, SIRPA, SIRPB1, SKAP2, SLC11A1, SLC12A6, SLC12A9, SLC15A4, SLC16A3, SLC19A1, SLC22A4, SLC25A44, SLC2A3, SLC43A2, SLC44A2, SLC45A4, SLCO3A1, SMAP2, SNX27, SOD2, SORL1, SP110, SPAG9, SPI1, SRPK1, SSH2, ST8SIA4, STAT3, STAT5A, STAT5B, STK10, STK4, STK40, STX3, SUSD6, SVIL, TACC3, TAGLN2, TALDO1, TBC1D14, TBL1X, TGFBR2, THOC5, TIMP2, TKT, TLE3, TLN1, TLR6, TLR8, TM6SF1, TMBIM6, TMCC3, TMEM120A, TMEM140, TMEM154, TMEM43, TNFRSF10B, TNFRSF10C, TNFRSF1A, TNFSF14, TREM1, TREML2, TRIB1, TRIM25, TRIM8, TRPM6, TSEN34, TYK2, TYROBP, UBA1, UBN1, UBR2, ULK1, USP10, VMP1, VNN2, VPS37C, WAS, XKR8, XPO6, ZDHHC18, ZNF467, ZNF746, ZYX

Column: gm560-S6.xlsx-Sheet1-Axis_6_238_Probes_232_Genes
Caption: into a linear model absorbs the association of the axes with AMI (Additional file **6**)  Additional file 6: Table S4Association of white blood cells with axes  Click here for file
Genes (178): ADAM17, ADAM8, AHR, AIRE, AKR1D1, ALPP, ANKRD11, ANKRD13D, ANKRD30B, ANXA11, ARL16, ATXN2, BIRC3, BLOC1S6, BLZF1, CATSPER2, CCBE1, CCR6, CDAN1, CFAP74, CFLAR, CMKLR2, COX19, CRCP, CREB1, CSF2RA, DAPP1, DCAF11, DCLRE1C, DDX17, DDX51, DENR, DMC1, DOP1B, DTWD2, DUSP19, EID2B, EIF2AK2, EIF2AK4, ERAP2, EVI5, FARSB, FCAR, FKBP14, FKTN, FMC1, FYN, GALNT3, GCLM, GDPD1, GFOD1, GGA1, GJC1, GRIPAP1, HACD4, HAUS2, HECTD2, HNRNPU, HSD17B7, HYPK, ICA1, IL10, IL17RD, IL18, ITIH5, KCNH6, KLF6, KMT2E, LCOR, LEP, LILRB1, LILRB3, LPAR2, LPP, LRCH4, LRRFIP1, MAGT1, MBD4, MBD6, MCM8, METTL21A, MFSD11, MIGA1, MINDY1, MSH3, N4BP2, NDE1, NLRP8, NT5C2, NUBPL, OCIAD1, ORC6, PARP10, PCDHB9, PCLAF, PDCD4, PDCD7, PDE4C, PHAX, PHIP, PHKA2, PIP4K2B, PLA2G2D, PLIN5, PNPT1, POFUT1, PPA2, PPM1B, PRPF3, PSMD12, PTGR2, PTP4A2, RAX2, RBM10, RBM14, RHBDL2, ROCK2, RPL7L1, SELPLG, SEMA3E, SHROOM4, SLC16A12, SLC25A20, SLC25A51, SLC35E1, SLC44A4, SLC4A5, SNAPC1, SNRNP70, SP110, SPATA13, SPN, SPOP, SPTLC1, SRRM2, SSTR2, ST3GAL1, STRIP2, SULT1A1, SYAP1, SYNJ2BP, TCAF1, TCIRG1, TDP1, TDRD1, TMEM17, TMX4, TNFSF14, TNFSF15, TRIM13, TRIM56, USP49, VPS41, WSB1, XPNPEP3, XRCC2, XTBD1, YJU2B, YRDC, ZMAT3, ZNF14, ZNF223, ZNF281, ZNF394, ZNF430, ZNF483, ZNF486, ZNF493, ZNF526, ZNF549, ZNF557, ZNF577, ZNF652, ZNF669, ZNF682, ZNF69, ZNF786, ZSWIM4

Column: gm560-S6.xlsx-Sheet1-Axis_7_221_Probes_176_Genes
Caption: into a linear model absorbs the association of the axes with AMI (Additional file **6**)  Additional file 6: Table S4Association of white blood cells with axes  Click here for file
Genes (166): ACOT9, ADAR, AIM2, ANKFY1, ANKRD22, ASPHD2, BATF2, BLVRA, BST2, BTN3A1, BTN3A3, C1QB, CASP1, CCR1, CD38, CDKN1A, CEACAM1, CHMP5, CMPK2, CNDP2, CSRNP1, CTSL, CXCL10, DDX60, DHRS9, DHX58, DRAP1, EIF2AK2, ELF1, ELF4, FAM8A1, FBXO6, FCGR1A, FFAR2, FYB1, GADD45B, GALM, GBP1, GBP2, GBP4, GBP5, GCH1, GIMAP4, HELZ2, HERC5, HERC6, HES4, HLA-B, HLA-E, HSH2D, HSPA6, IFI16, IFI27, IFI35, IFI44, IFI44L, IFI6, IFIH1, IFIT1, IFIT2, IFIT3, IFIT5, IFITM1, IFITM2, IFITM3, IL1RN, IRF7, IRF9, ISG15, ISG20, KPNB1, LAMP3, LAP3, LGALS3BP, LGALS9, LY6E, LYSMD2, MLKL, MOV10, MR1, MT1A, MT2A, MX1, MX2, MYD88, NBN, NCOA7, NT5C3A, NUB1, NUCB1, OAS1, OAS2, OAS3, OASL, OTOF, PARP10, PARP12, PARP14, PARP9, PHF11, PLAAT4, PLAC8, PLSCR1, PML, PRR13, PSMB10, PSMB8, PSMB9, PSME1, PSME2, RAB8A, RBCK1, REC8, RHBDF2, RIGI, RNF213, RNF31, RSAD2, RTP4, SAMD9, SAMD9L, SAT1, SCARB2, SCO2, SELL, SERPING1, SHISA5, SLC20A1, SMS, SP100, SP110, SP140, SPG11, SRBD1, STAT1, STAT2, STX11, TAP1, TAP2, TDRD7, TENT5A, TIMM10, TMEM123, TMEM140, TNFAIP6, TNFSF10, TNFSF13B, TOR1B, TRAFD1, TRANK1, TRIM21, TRIM22, TRIM25, TRIM26, TRIM38, TRIM5, TRIM56, UBE2L6, UNC93B1, VAMP5, WARS1, WDFY1, XAF1, ZBP1, ZC3HAV1, ZNFX1

Column: gm560-S6.xlsx-Sheet1-Axis_8_210_Probes_206_Genes
Caption: into a linear model absorbs the association of the axes with AMI (Additional file **6**)  Additional file 6: Table S4Association of white blood cells with axes  Click here for file
Genes (150): ACSL1, ACTR3, AFTPH, ANXA3, APOBEC3A, ARFGEF1, ATF4, ATOSA, ATP5F1C, ATP5MF, BLVRB, BUB3, CAPZA1, CAST, CD164, CD48, CDKN1B, CLK1, CMPK1, CNBP, CNPY2, COX7B, CYRIB, DAPP1, DEK, DICER1, DUSP11, EIF3A, EIF3M, EIF4E, ELOVL5, ERGIC2, ETS1, FBXO38, FCGR3A, FCGR3B, FKBP3, FLI1, FRG1, FYTTD1, G3BP1, GIMAP1, GIMAP2, GIMAP7, GMFG, GNA13, GNG10, GPBP1L1, GPR65, HACD2, HDAC4, HEBP2, HECA, HIF1A, HMGB1, HNRNPC, HSD17B11, HSPA1A, HSPE1, IBTK, IDS, IER3IP1, IL1RAP, INTS8, KBTBD7, KDM3A, KLHL2, KRCC1, LGALS3, LUC7L3, LYST, MCTS1, MS4A4A, MTF2, MTMR6, MYC, NARS1, NCOA1, NDUFAB1, NEDD9, NNT, NOL8, OSBPL11, OSBPL8, OSTC, PCNA, PIK3AP1, POMP, PPCS, PPP1R12A, PPP2R3C, PPP3CA, PTBP3, PTGES3, PTMA, RAB33B, RAD21, RAMAC, RASGRP1, RNASEH2B, RNPC3, RPL10A, RPL14, RPL23, RPL5, RPL7, RPL9, RPLP1, RPS27, RPS28, RTN3, RTN4, S100A12, S100A9, SF3B6, SLBP, SLC40A1, SMARCA5, SNAP23, SNX10, SP110, SP3, SPAST, SREK1, SRSF11, SUMO2, TANK, TATDN1, TDP2, TLR1, TMED7, TMEM106B, TMEM167A, TMT1A, TRIP12, TRMT10C, TSLIG3A, TXNDC17, TXNDC9, TXNL1, U2AF1, UBE4A, UGP2, UQCRC2, WASHC4, WDR33, WIPF1, YY1, ZFP36L1, ZNF146

Column: gm560-S6.xlsx-Sheet1-Axis_9_108_Probes_100_Genes
Caption: into a linear model absorbs the association of the axes with AMI (Additional file **6**)  Additional file 6: Table S4Association of white blood cells with axes  Click here for file
Genes (95): ACOT9, ADAM9, ANKRD36, ARID4A, ATP2C1, BCL10, BMP2K, CAPRIN1, CASP8, CCM2, CCNC, CCT7, CDC42SE2, CLASP2, CNOT7, CPEB4, CUL4B, DNAJB6, DYNLRB1, EIF4G2, ELF2, FBXO11, FCGR2A, FNTA, GCH1, GLE1, GMCL1, GNAQ, GOLM2, GPHRA, GRB2, GTPBP8, HECTD2, HIF1A, HIPK3, IKZF3, IL1RN, ING3, IP6K2, KLF10, KLF3, KRR1, LBR, M6PR, MAEA, MANEA, MAP3K7, MAT2B, MATR3, MAX, MDFIC, MORC3, NEK7, NOMO3, P2RY13, PAK2, PEDS1-UBE2V1, PHKB, PLEKHB2, PLEKHF2, PPP2R5C, PSMC1, PSMC4, PTPRC, RASSF5, RBM4, RBPJ, RO60, RPS6KA3, RXYLT1, SEH1L, SF3B1, SH3KBP1, SLA, SLC25A24, SLC3A2, SMAP1, SNAP23, SNX20, SP100, SP140, SPG21, STT3B, TAPBP, TMF1, TPM3, VHL, VPS13B, VRK3, WDR1, WHAMM, YTHDC1, YWHAZ, ZNF654, ZNF655

Column: gm560-S2.xlsx-eSNPs_at_NLP5-GENE
Caption: at least two individuals in each genotype class. Only local (cis) associations (SNPs within **2**)  Additional file 2: Table S1List of eSNPs at NLP >5 comparing Caucasian and no AMI  Click here for file
Genes (266): ACP5, ACTA2, ADGRE1, ADGRE2, ADK, AGA, AGPAT2, AGTPBP1, AK1, AKAP10, AKTIP, AMFR, ANKDD1A, ANKMY1, ANKRA2, AP3B1, ARL6IP1, ATP5MK, B3GALT4, B4GALT1, BRMS1, BTN3A2, BTNL3, C4BPA, CAMKK2, CARD8, CAT, CBS, CCR3, CD151, CD300C, CD36, CDS2, CENATAC, CEP63, CERS5, CES1, CFD, CHST13, CHURC1, CLDN15, CLEC12A, CLEC2B, CLEC4D, CLSTN1, CLTB, CNTNAP2, COL18A1, COPS3, COQ8A, CPEB4, CRELD2, CSF1R, CSTB, CTSH, CTSK, CYBRD1, CYP27A1, DCTN5, DDT, DGKQ, DHRS4L2, DNAAF11, DNAJB6, DNASE2, DUSP18, EIF5A, ELAPOR1, EML3, ENC1, ENTPD4, ERAP2, ERO1A, EXOC2, EXOSC6, F5, FAM117B, FAM120B, FBXL5, FBXO11, FCGBP, FCGR2B, FDFT1, FEZ2, FHL3, FN3KRP, FOLR3, GAA, GATAD2A, GM2A, GNL3, GOLGB1, GSTM1, GSTM2, GSTT1, H1-0, HEBP1, HFE, HIP1, HLA-A, HLA-C, HLA-DQB1, HLA-DRB3, HLA-DRB4, HLA-DRB5, HLA-E, HLA-F, HLA-G, HMBOX1, HMGN1, HNRNPM, HOXB2, HSD17B12, IER3, IFITM3, IGFLR1, IKZF1, IL18RAP, INTS11, IRAG1, IRF5, ITGB2, KDELR2, KRT23, KRT72, LEPROT, LGALS2, LGALS9, LILRA3, LIPA, LPCAT2, LST1, LY86, LYZ, MAN1B1, MAN2C1, MBP, MED22, MFN2, MPPE1, MPZL2, MRPL43, MRPL53, MS4A14, MTHFR, MTRR, MYOM2, NAAA, NAGK, NAPRT, NCAPD2, NECTIN2, NFXL1, NKX3-1, NOD2, NRM, NSFL1C, NSG1, NT5C3A, NT5DC3, OAS1, ORM1, ORMDL3, PAG1, PAM, PAPSS1, PASK, PDCD2, PDCL3, PDXK, PEX6, PF4V1, PGAP6, PGM5, PKD1, PLAAT3, PLGLB1, PMAIP1, PMM2, POMT2, PPA1, PPP2R3C, PPP2R5A, PPT1, PRDX5, PRMT2, PRORP, PRUNE2, PSAP, PSMB9, PTER, PYGB, RAB6A, RABEP1, RALBP1, RAP1GAP, RAPGEF1, RBPMS2, RNASET2, RNPEP, RPA1, RPL10A, RPL21, RPS26, RPS6KA4, RRP12, RRP7A, S100P, SAMD4B, SARS2, SELENOW, SENP6, SF3A1, SH3BP1, SHTN1, SIDT2, SKAP2, SLC25A29, SLC38A1, SLC39A3, SLC67A1, SMG5, SOD2, SOS1, SPATA20, SRXN1, STAT6, STYXL1, SURF6, SVBP, TACC3, TACSTD2, TADA3, TAGLN, TAP2, TAPBPL, TESPA1, TFAP2A, TIAM2, TMED4, TMEM176A, TMEM176B, TMEM80, TNFAIP6, TRAPPC4, TRIB3, TRIM4, TUFM, UBE2L3, USF1, VAMP1, VASH1, VASP, VNN1, VNN2, VPS28, VRK3, WAC, WARS1, WDFY2, WDR48, XYLT1, ZFAND2A, ZNF266, ZNF641, ZP3
